Paper: PMC9941195
Gene lists read by software from the paper's tables and supplementary files (Rummagene). Names were converted to human gene symbols, whatever the organism studied; row order is not kept.

Column: Table2.xlsx-Table_S3-Supplementary_table_S3_Overview_of_analyzed_genes_in_categories_1-3
Genes (288): ABCB11, ABL1, ABL2, ACD, ALK, ANKRD26, APC, ARHGEF12, ARID1A, ARID2, ARID5B, ARMC5, ASXL1, ATM, ATR, AXIN2, BAP1, BARD1, BCL10, BCR, BLM, BMPR1A, BRAF, BRCA1, BRCA2, BRIP1, BTK, BUB1, BUB1B, BUB3, CAMTA1, CASP8, CBFA2T3, CBL, CDC73, CDH1, CDH11, CDK4, CDKN1A, CDKN1B, CDKN1C, CDKN2A, CDKN2C, CEBPA, CEBPE, CHEK2, COL7A1, CPAP, CREBBP, CTC1, CTNNA1, CTR9, CYLD, DDB2, DDX11, DDX41, DHCR7, DICER1, DIS3L2, DKC1, DOCK8, DROSHA, DYRK1A, EGFR, ELANE, EP300, EPCAM, ERBB2, ERCC1, ERCC2, ERCC3, ERCC4, ERCC5, ERCC6, ERG, ETV6, EXO1, EXT1, EXT2, FAH, FAN1, FANCA, FANCB, FANCC, FANCD2, FANCE, FANCF, FANCG, FANCI, FANCL, FANCM, FAS, FBXW7, FGFR1, FGFR2, FGFR3, FH, FHIT, FLCN, FLT3, FMR1, FOXO1, FOXO3, FOXO4, FOXP1, GAB2, GATA2, GATA3, GBA1, GDNF, GJB2, GLI3, GNAS, GPC3, GREM1, HABP2, HFE, HMBS, HNF1A, HOXB13, HRAS, IDH1, IGF2R, IKZF1, IKZF3, ITK, JAK1, JAK2, JAK3, JMJD1C, KDR, KIF1B, KIT, KLF6, KLLN, KRAS, L2HGDH, LCK, LMO1, LRIG3, LZTR1, MAF, MAFB, MAP2K1, MAP2K2, MAP2K4, MAX, MBD4, MDH2, MECOM, MEN1, MET, MITF, MLH1, MN1, MPL, MRE11, MSH2, MSH6, MTAP, MUC1, MUC5B, MUTYH, MYH9, NBN, NCOA4, NDRG1, NF1, NF2, NFIX, NHP2, NOP10, NOTCH1, NR4A3, NRAS, NSD1, NTHL1, NTRK1, NTRK3, OGG1, PALB2, PARN, PAX5, PBRM1, PDGFRA, PDGFRB, PHF6, PHOX2B, PML, PMS1, PMS2, POLD1, POLE, POLH, POT1, PRDM1, PRDM9, PRF1, PRKAR1A, PRKN, PRSS1, PTCH1, PTEN, PTPN11, PTPRJ, RAD51, RAD51C, RAD51D, RAF1, RAG1, RAG2, RASA1, RB1, RECQL, RECQL4, RET, RHBDF2, RINT1, RIT1, ROS1, RTEL1, RUNX1, SAMD9, SAMD9L, SBDS, SDHA, SDHAF2, SDHB, SDHC, SDHD, SEMA4A, SERPINA1, SETBP1, SETMAR, SFTPA1, SFTPA2, SH2B3, SH2D1A, SHOC2, SLC25A13, SLX4, SMAD4, SMAD9, SMARCA2, SMARCA4, SMARCB1, SMARCE1, SMO, SOCS1, SOS1, SPRED1, SPRTN, SQSTM1, SRY, STAT3, STK11, SUFU, SYK, TCF7L2, TERT, TET2, TFAP2A, TFE3, TGFBR1, TGFBR2, TINF2, TMEM127, TNFAIP3, TNFRSF11A, TP53, TRIM24, TRIM37, TSC1, TSC2, TSHR, TYK2, UROD, VHL, WAS, WIF1, WRAP53, WRN, WT1, XAF1, XPA, XPC, XRCC3, ZBTB16
